Paper: PMC6959232
Gene lists read by software from the paper's tables and supplementary files (Rummagene). Names were converted to human gene symbols, whatever the organism studied; row order is not kept.

Column: 41598_2019_57110_MOESM4_ESM.xlsx-Supplementary_Table_3-Unnamed_1
Caption: NK cells, T and B cells, smooth muscle cells, and myeloid cells (Supplementary Tables **S3**)  Supplementary Table S3
Genes (446): A2M, ABCA10, ABCA8, ABCC9, ABLIM3, ABRACL, ACKR1, ACKR3, ACTA2, ACTG2, ADAMTS5, ADGRF5, ADGRL4, ADH1B, ADIRF, ADISSP, AFDN, AIF1, ALDH1A1, ALDH1A3, ALOX5AP, ANGPTL1, APOBEC3A, APOC1, APOD, APOE, AQP1, ARHGDIB, ASAH1, ASPN, B2M, BCL2A1, BGN, BIN2, BST2, BTG1, BTNL9, C12orf75, C17orf58, C1R, C1S, C1orf162, C1orf56, C3, C5AR1, CA4, CADM2, CALD1, CALHM6, CALM2, CASQ2, CAV1, CCDC3, CCDC80, CCL14, CCL3, CCL4, CCL5, CCN1, CD14, CD2, CD247, CD248, CD300LG, CD36, CD37, CD3D, CD3E, CD3G, CD48, CD52, CD53, CD55, CD63, CD68, CD69, CD7, CD74, CD83, CD93, CDC42SE1, CDH5, CFD, CFH, CFP, CHRDL1, CHRNA1, CILP, CIRBP, CKB, CLDN5, CLEC7A, CLIC3, CLU, CNN1, CNN3, COL14A1, COL15A1, COL1A1, COL1A2, COL3A1, COL6A1, COL6A2, COL6A3, CORO1A, COTL1, COX4I2, COX7C, COXFA4L2, CPE, CPM, CREB5, CRHBP, CRIP1, CRYAB, CSF2RA, CSRP2, CST7, CSTA, CTSS, CTSW, CXCL14, CXCL8, CXCR4, CYBB, CYGB, DAG1, DCN, DEFB1, DES, DLK1, DOK2, DPT, DUSP1, DUSP23, ECSCR, EDNRA, EEF1A1, EEF1B2, EFEMP1, EGFL7, EGFLAM, EGR1, EIF3L, EMCN, ENG, ENTPD3, EPS8, ERG, ESAM, ETS1, ETS2, EVL, F8, FABP3, FABP4, FABP5, FAM162B, FBLN1, FBLN2, FBLN5, FBN1, FBXL13, FCER1G, FCGR1A, FCGR3A, FCN1, FGFBP2, FKBP1A, FLT1, FN1, FNDC1, FOS, FOSB, FPR1, FRMD3, FRZB, FSTL1, FXYD5, FYB1, GFPT2, GIMAP4, GJA4, GMFG, GNG11, GNLY, GPNMB, GPR65, GPRC5C, GSN, GUCY1A1, GZMA, GZMB, GZMH, GZMM, HACD1, HCK, HCST, HIGD1B, HLA-A, HLA-B, HLA-DMA, HLA-DPA1, HLA-DPB1, HLA-DQA1, HLA-DQB1, HLA-DRA, HLA-DRB1, HLA-E, HMGN2, HNRNPA1, HOPX, HSD11B1, HSP90AB1, IFI27, IFI30, IGF1, IGF2, IGFBP5, IGFBP6, IGFBP7, IGSF6, IL1B, IL2RB, IL2RG, IL33, IL7R, ISG20, ISLR, ISYNA1, ITGA1, ITGA6, ITGA8, ITGB1, ITGB2, ITM2C, JAM2, JAML, JUN, JUNB, KCNJ8, KCNMB1, KCTD12, KIF25, KLHL23, KLRB1, KLRC1, KLRD1, KLRF1, LAMA2, LAPTM5, LBH, LCK, LCP1, LDHB, LIFR, LILRA5, LIMD2, LMCD1, LMOD1, LOXL1, LRP1, LRRFIP1, LST1, LTB, LTBP4, LUM, LY86, LYST, LYZ, MAP3K7CL, MCAM, MEST, MFAP4, MFAP5, MFGE8, MGLL, MGP, MGST1, MMP2, MNDA, MPEG1, MS4A6A, MS4A7, MT1X, MT2A, MTHFD2, MYC, MYF5, MYF6, MYH11, MYL9, MYLK, MYO1B, MYOC, MYOM2, NACA, NDRG2, NET1, NHERF2, NKG7, NOSIP, NOSTRIN, NOTCH3, NOVA1, NPDC1, NPM1, NR2F2, NRN1, NTM, NTRK2, NUAK1, PABPC1, PAX7, PCOLCE, PCOLCE2, PDGFRA, PDGFRB, PDGFRL, PDLIM3, PDLIM4, PERP, PFDN5, PGF, PHLDA2, PI16, PILRA, PIM3, PIP5K1B, PKP4, PLA2G2A, PLAC8, PLAC9, PLAT, PLAUR, PLEK, PLK2, PLN, PLVAP, PODN, PODXL, PON2, PPP1R12B, PPP1R14A, PPP1R14B, PRCP, PRF1, PRG4, PROCR, PRSS23, PRXL2A, PTGDS, PTGIS, PTN, PTPRB, PTPRC, PTPRCAP, PYHIN1, RAC2, RACK1, RAMP3, RASD1, RBPMS2, RCAN2, RERGL, RGCC, RGS16, RGS18, RGS2, RGS5, RNASE1, RNASE6, RNASET2, RSL1D1, RXRG, S100A12, S100A8, S100A9, SAMD3, SARAF, SCARA5, SCN7A, SELENBP1, SELL, SEMA3C, SERPINA1, SERPINF1, SERPING1, SFRP4, SGCA, SH3BGRL3, SHANK3, SLC2A3, SLC38A11, SLIT3, SMOC2, SNCG, SOD3, SORBS2, SPARC, SPATS2L, SPI1, SPRR2B, SPRY1, STAC3, STEAP4, STK4, STXBP2, TAGLN, TBC1D10C, TBX2, TBXAS1, TCF4, TESC, TGFBR2, TGFBR3, THBS4, TIMP2, TIMP3, TM4SF1, TM4SF18, TMEM273, TMEM88, TMSB10, TMSB4X, TNFRSF21, TNFSF13B, TNXB, TPD52L1, TPM2, TRAF3IP3, TRDN, TRIO, TSC22D3, TSHZ2, TSPAN7, TUBB2B, TYROBP, UAP1, UBA52, UCP2, VCAN, VWF, WARS1, XCL2, ZFP36

Column: 41598_2019_57110_MOESM6_ESM.xlsx-Sheet1-Unnamed_2
Caption: appear to be distinct from those of the corresponding circulating immune cells25 (Supplementary Table **S5**)  Supplementary Table S5
Genes (10): ANXA5, AP1S2, CPVL, CST3, FCN1, LGALS3, MS4A6A, MS4A7, TMEM176B, VCAN

Column: 41598_2019_57110_MOESM6_ESM.xlsx-Sheet1-Unnamed_3
Caption: appear to be distinct from those of the corresponding circulating immune cells25 (Supplementary Table **S5**)  Supplementary Table S5
Genes (11): AKR1C3, CCL4, CLIC3, FGFBP2, GNLY, GZMB, IL2RB, KLRD1, KLRF1, PRF1, SPON2

Column: 41598_2019_57110_MOESM6_ESM.xlsx-Sheet1-Unnamed_4
Caption: appear to be distinct from those of the corresponding circulating immune cells25 (Supplementary Table **S5**)  Supplementary Table S5
Genes (7): CD3D, CD3E, CD3G, IL7R, ITM2A, NOSIP, TRAT1
